Gene lists read by software from the paper's tables and supplementary files (Rummagene). Names were converted to human gene symbols, whatever the organism studied; row order is not kept.

Genes (408): GTF2IRD1, UPK3B, GARIN1A, KLRG2, TYW1B, CAV2, LAT2, KCP, BET1, MOSPD3, LRRC17, SRI, NCF1, TECPR1, TRIM73, ACTR3C, PRKRIP1, ERV3-1, AP1S1, GIMAP6, RHBDD2, CCDC136, ZNF746, DNAJB6, ZNF138, SRRT, MKLN1, MTPN, POM121C, PILRA, TFR2, FBXL13, ANKIB1, YWHAG, CAPZA2, ATP6V0E2, ZNF777, TSPAN12, SLC25A40, DENND11, SLC37A3, ABHD11, ZNF425, CREB3L2, TMEM243, RFC2, NAPEPLD, RAB19, ZNF212, TMEM248, PRKAG2, LMBR1, ZNF467, CDK6, POT1, KRIT1, AGK, WDR91, MEPCE, DNAJC30, BAIAP2L1, TMEM176B, PTCD1, CYP51A1, TYW1, IQUB, PCLO, KMT2C, LAMTOR4, PDIA4, EPHB4, FAM133B, SRPK2, SLC12A9, TES, TMEM130, CLEC5A, GATAD1, ARF5, CASP2, ZC3HC1, NOM1, PILRB, IFRD1, ABCB4, ADAM22, RHEB, ZNF736, DLX6, RNF32, MDFIC, GSTK1, FIS1, TFEC, CLDN12, ORAI2, PNPLA8, ZNF800, ZNF680, LAMB4, ASL, EIF4H, CD36, SMURF1, ARHGEF5, UBN2, TMEM168, SAP25, ORC5, KMT2E, FAM131B, BCL7B, SH2B2, POLR2J2, PLOD3, ASB4, DNAJB9, ZNF92, SVOPL, ZCWPW1, TMEM176A, NUP205, CRCP, DLX5, ALKBH4, CDK5, PHTF2, MUC12, COL1A2, LRRC61, ING3, PEX1, ZNF107, SPDYE3, ZNF786, CBLL1, UFSP1, STAG3, ARMC10, GNB2, ATP6V1F, ZNF277, HGF, PDAP1, AGFG2, ATG9B, ZNF655, SBDS, PMPCB, XRCC2, ZSCAN21, SGCE, TSPAN33, CCDC71L, TSC22D4, POLR2J, GTPBP10, TAS2R5, NSUN5, MDH2, ZNF398, INSIG1, KRABD3, NCAPG2, THAP5, NOS3, FBXO24, ADCK2, RBM28, STEAP1, ZNF804B, EXOC4, COG5, METTL2B, SSBP1, PTPN12, ASNS, BPGM, CYP3A5, ZAN, ARPC1A, TRIM74, MBLAC1, PPP1R9A, BRI3, BRAF, PPP1R35, ZNF783, SAMD9L, GIMAP2, AUTS2, ZNF282, FMC1-LUC7L2, ZBED8L, GIMAP8, CALCR, GJC3, RARRES2, IFT56, ZNF117, AGBL3, AKAP9, LIMK1, HIP1, POLR2J3, SEMA3D, DTX2, GAL3ST4, ZKSCAN5, ZNF273, AP4M1, PSMC2, LRWD1, AKR1B1, HBP1, LMTK2, STYXL1, GIMAP5, GALNT11, HILPDA, EPHB6, ZNF775, PUS7, KCNH2, NAA38, PDK4, STRIP2, ABCB8, KLHDC10, SAMD9, CLCN1, SMARCD3, TBXAS1, RABGEF1, CLEC2L, TRIP6, TMEM60, WASL, PIK3CG, CPSF4, TPK1, ANKRD7, AHCYL2, CUL1, UBE3C, HIPK2, PON2, SYPL1, TNPO3, PTPRN2, CEP41, DMTF1, DUS4L, GNG11, LSMEM1, COPG2, TAF6, FZD1, UBE2H, ZNF394, IMPDH1, CROT, DOCK4, RINT1, NDUFB2, GPR22, MKRN1, TRIM4, GUSB, CUX1, AASS, ZNF862, CNOT4, NDUFA5, RSBN1L, FASTK, BUD31, CALN1, POMZP3, CACNA2D1, PEG10, SND1, TRPV5, GIMAP4, BAZ1B, GIGYF1, DBF4, RASA4B, ARHGEF35, TRIM56, REPIN1, GTF2IRD2B, CNPY4, SLC35B4, PODXL, MCM7, ST7, ZKSCAN1, NPTX2, BCAP29, TMEM140, FOXP2, KCTD7, TPST1, LUC7L2, LRCH4, PRRT4, CALD1, PVRIG, TAS2R4, CPED1, GPC2, ESYT2, AOC1, FKBP6, CASD1, TMEM120A, SRRM3, ZC3HAV1L, SPACDR, NUB1, IMMP2L, CLDN15, POR, PRKAR2B, EZH2, STX1A, ZSCAN25, FAM185A, LRGUK, CCDC146, DYNC1I1, ACTR3B, STEAP2, DNAJC2, SLC25A13, MAGI2, CDHR3, GSAP, SLC4A2, CHCHD3, ZNF3, ZNF727, DLD, CAV1, PON3, CDK14, IRF5, CALU, SMKR1, TRAPPC14, RBM48, RBM33, TMEM209, ABCB1, COPS6, ZNF789, SEMA3C, FGL2, ACHE, WDR86, ELAPOR2, GNAI1, GCC1, POM121, HEPACAM2, ZYX, HSPB1, CHPF2, VKORC1L1, DYNC2I1, SERPINE1, GIMAP7, VGF, CFTR, ZNHIT1, GTF2IRD2, FAM3C, PLXNA4, AGAP3, ARPC1B, ATXN7L1, ASIC3, TMUB1, TBL2, PAXIP1, ZP3, GTF2I, TRIM24, KEL, RUNDC3B, EPHA1, RASA4, POP7, ZC3HAV1, CLIP2, MEST, MRPS33, NAMPT, GIMAP1, KIAA1549, PARP12, NRF1, PCOLCE, ELN, LRRC4, TRRAP, SMO
Column: 41467_2021_26282_MOESM5_ESM.xlsx-Supplementary_Data_2-Unnamed_5
Caption: differentially expressed genes on chr7q between patients with loss and intact chr7/7q (Supplementary Data **2**)  Supplementary Data 2

Paper: PMC8524723
